Source: Rummagene, which extracts columns of genes from supplementary tables. Genes are given as human symbols even where the study used another organism, and not in the table's order.

Genes (5): ANKRD1, CCN2, GAPDH, WWTR1, YAP1
Column: v1.xml--Gene

Paper: PMC8478876
